Paper: PMC3065373
Gene lists read by software from the paper's tables and supplementary files (Rummagene). Names were converted to human gene symbols, whatever the organism studied; row order is not kept.

Column: bmi-2011-007.nxml--Gene
Caption: 35 differentially expressed genes with 14 genes up-regulated (Table 2) and 21 genes down-regulated (**Table 3**)  Genes down-regulated in response to chronic-dose exposure of arsenic trioxide to HaCaT keratinocyte cellsCCDC150CLCC1CSRP1FGF1GCNT3GDAHOXA5IMP5MAKMKNK1MRC2NP153NT5CPHF12PPP1R13BPRKAR1BRASL10ARGS2TM4SF4TOM1ZNF19
Genes (11): GUSB MKNK1 TNFSF18 IL1R2 RGS2 TM4SF4 AKR1C3 TMEM70 PPP1R13B PCSK1 IGFL1

Column: bmi-2011-007.nxml--Gene_symbol
Genes (20): TOM1 PPP1R13B MRC2 CCDC150 MAK TM4SF4 FGF1 SPPL2C HOXA5 GCNT3 MKNK1 PHF12 CSRP1 CLCC1 PRKAR1B RGS2 GDA NT5C RASL10A ZNF19
